Paper: PMC3014865
Gene lists read by software from the paper's tables and supplementary files (Rummagene). Names were converted to human gene symbols, whatever the organism studied; row order is not kept.

Column: 1755-8794-3-56-S6.XLS-CustomPathways_NCI_FormattedinJ-Unnamed_99
Caption: or a user-created custom database consisting of pathways drawn from several sources (Additional File **6**)  Additional file 6Custom pathway database used in the GSEA studies. Column 1 indicates the pathway name, column 2 indicates the source for the pathway information. Subsequent columns represent the gene symbols for the genes constituting the pathway  Click here for file
Genes (5): CD82 LDLR RICTOR RPS4Y1 SF3B4

Column: 1755-8794-3-56-S8.XLS-Sheet1-Additional_File_8
Caption: to the core enrichment of the 'apoptosis' pathway in the obese subjects (Additional File **8**)  Additional file 8List of gene members of the 3 pathways identified by GSEA as upregulated in obese subjects. List of genes in the oxidative phosphorylation, ribosome and apoptosis signaling pathways that were expressed in blood from obese and lean subjects. The column 'Core Enrichment' describes whether a gene contributed significantly towards the enrichment of the respective pathway in the gene set enrichment analysis  Click here for file
Genes (187): AKT1 AKT3 APAF1 ATM ATP5F1A ATP5F1B ATP5F1C ATP5F1E ATP5MC1 ATP5MC2 ATP5MC3 ATP5ME ATP5MF ATP5MG ATP5PB ATP5PD ATP5PF ATP5PO ATP6AP1 ATP6V0A1 ATP6V0B ATP6V0C ATP6V0D1 ATP6V1A ATP6V1B2 ATP6V1C1 ATP6V1D ATP6V1E1 ATP6V1F ATP6V1G1 ATP6V1H BAX BCL2 BCL2L1 BID BIRC2 BIRC3 CAPN1 CAPN2 CASP6 CASP7 CASP8 CFLAR CHUK COX15 COX17 COX4I1 COX5A COX5B COX6A1 COX6B1 COX6C COX7A2 COX7B COX7C COX8A COXFA4 CSF2RB CYCS DFFB FAS FAU IKBKB IL1A IL1B IL1RAP IRAK1 IRAK2 IRAK3 IRAK4 MYD88 NDUFA1 NDUFA10 NDUFA11 NDUFA12 NDUFA13 NDUFA2 NDUFA5 NDUFA6 NDUFA8 NDUFA9 NDUFAB1 NDUFB1 NDUFB11 NDUFB2 NDUFB3 NDUFB5 NDUFB8 NDUFB9 NDUFC2 NDUFS2 NDUFS3 NDUFS4 NDUFS5 NDUFS6 NDUFS8 NDUFV1 NDUFV2 NFKB1 NFKBIA PIK3CA PIK3CB PIK3CD PIK3R1 PIK3R5 PPA1 PPA2 PPP3CA PPP3CB PPP3CC PPP3R1 PRKACA PRKACB PRKAR1A PRKAR2A PRKAR2B RELA RPL10A RPL11 RPL12 RPL13 RPL13A RPL14 RPL18 RPL19 RPL23A RPL24 RPL27 RPL27A RPL28 RPL29 RPL3 RPL30 RPL31 RPL32 RPL35 RPL35A RPL36AL RPL37 RPL37A RPL38 RPL39 RPL41 RPL6 RPL7 RPL8 RPL9 RPS10 RPS11 RPS12 RPS13 RPS15A RPS16 RPS18 RPS2 RPS20 RPS21 RPS23 RPS24 RPS25 RPS27 RPS29 RPS3 RPS3A RPS4Y1 RPS5 RPS6 RPS7 RPS8 RPS9 SDHA SDHB SDHC SDHD TCIRG1 TNFRSF10A TNFRSF10B TNFRSF10C TNFRSF1A TNFSF10 TP53 UQCR11 UQCRB UQCRC2 UQCRFS1 UQCRH XIAP
